Source: Rummagene, which extracts columns of genes from supplementary tables. Genes are given as human symbols even where the study used another organism, and not in the table's order.

Genes (350): S100A10, HHEX, ARF4, OSER1, FOXJ3, HACD1, PLSCR1, FABP5, MYO15B, WDR33, IFI44, TRMT10C, RHCE, BRD2, RFFL, RCOR3, TMEM68, MKLN1, KCNRG, MSL2, CFAP210, MKNK1, HERC6, DUSP23, AGTPBP1, TIMP3, SLC25A25, RABGGTB, CNOT4, H2BC18, RASGEF1B, CELF2, WSB1, TRIM13, PKD2, TMEM86A, H2AC13, IRF7, NIPA1, DYNLT3, TPP2, PIM1, PARP12, MTNAP1, TRIM56, MRPS18C, GPAA1, SP100, NT5DC1, PSMG2, EIF4E, VAPB, MYBL2, MAP3K20, BBS12, OR2B6, MITD1, PRKX, FAM107A, CEP44, NPAT, HJURP, STAT2, H2BC5, PABIR1, ZNF335, IFI6, PHETA1, TRAF6, LUC7L3, EPS15L1, CPOX, FOXJ2, CASP3, PFDN2, H1-2, USP18, SRSF4, PDIA5, PLAA, MCM4, RBM7, IL7, HTATIP2, UQCC3, PPM1D, DEPP1, RIPOR3, SLC16A1, CHPF2, RSAD2, CARS1, FRG1, SAYSD1, RHAG, TIFA, VEZF1, KIN, SPTLC1, STAT1, ZFP36, ZNF678, SMC3, ANKRD49, CLK1, USP15, MRAP2, MRPL14, SRGAP2, CMA1, CLK4, CISH, PARP14, GPR183, LPL, OSBP2, RBM17, SPIN1, GALNT7, ZHX2, RFC2, RBM5, H2AC25, GABBR1, TCEAL9, EMSY, KIAA0753, UBE2B, NCSTN, PKD1L3, DCAF7, DAPK1, ZNF396, CNNM2, CDCA7L, POMP, CTNND1, ZNF641, ERP44, ID2, DIPK2A, EPAS1, EPB41, COMMD3, MIS12, ATF1, H4C12, DIP2A, PTGER3, MYLIP, MFSD8, EIF2AK2, ING3, BAG2, SRSF7, REXO5, NET1, RPL36A, BTG3, SRSF3, CFLAR, MRGBP, FHIT, UNC50, TMEM170A, THAP4, EPB41L2, GADD45G, SAR1B, EZH2, SERPINB9, EMCN, TGIF2, DERA, CD96, BST2, HFE, FBXO8, PCNX4, TBK1, ZBTB11, MAMLD1, ZFP36L1, DLD, PSMD6, AIFM1, CHAMP1, CD200R1, SPARCL1, SRSF2, IFI27, EIF1B, ACVR1B, RNF24, HNRNPDL, CBLB, HINT1, NCK1, DPM1, TRIM24, ZBTB49, LMBRD1, CENATAC, RAB14, UGT2B28, TFG, H4C14, CD40LG, ZBTB35, KLF10, JKAMP, DNMT3B, CMAS, GADD45B, HBD, IRF2BP2, ACO1, PTBP2, IFIT5, GABARAPL1, KLHDC8B, PRRT3, RAB9A, EPSTI1, ARL3, NOAZFP, PRPF39, CGRRF1, CD58, ANK1, SPSB4, FEM1C, TSPAN15, ST6GAL1, EIF3M, DDIT3, GBF1, KLRG1, H2AC11, FBXL20, PPM1K, SMARCAD1, ZFYVE1, NXT1, SOCS2, HNRNPLL, ZNF346, CCDC157, RANBP3, RCHY1, TRA2A, CDC37L1, CMPK2, JUP, RIPOR1, MACO1, KCNT2, CISD2, PHKA2, KIZ, GLB1, PLEKHB1, ADAR, H4C8, RNFT1, LACTB2, GNS, ACER3, SLC7A11, NCAPD3, KLHL20, LXN, UMAD1, NT5C2, ATP7B, TATDN3, PARP9, IFNGR1, MRPL50, NXF1, SMG1, H2BC17, SLC3A2, PWWP3A, TMPPE, TRAPPC2B, H4C5, LDLR, PRKRA, PLEKHF2, CTDSP2, RRM1, ZBED5, TSPAN6, ZNF708, ZNF280D, RSRP1, C5orf15, DLST, DDX52, CRYM, KEL, B3GNT2, GGACT, SEC24A, CD69, MTMR14, DDX60, TYMS, GOLGA1, GLA, RNF138, ZFAND5, H3C12, MRRF, ZBTB1, TEX10, ISG15, SNX2, H1-6, NAT1, KITLG, MPHOSPH10, XAF1, ZNF792, GMPS, MTERF3, DNAH2, R3HCC1L, CD44, RBM33, H4C11, LGALS3BP, C3orf38, NAGA, KANK1, PIP5K1B, LY6E, PROK2, ENTPD5, TANK, NASP, CENPU, ORC5, DTX3L, TNFAIP3, ZNF850, TNFAIP8, WASF1, GTSF1
Column: 12967_2023_4059_MOESM6_ESM.xlsx-sle_active_clinical_GOIup-ABHD3
Caption: as the “upSet” and the 279 downregulated genes as the “downSet” [40] (Additional file **6**)  Additional file 6: Table S5. Table with two tabs, one for the “Upset” and one for the “Downset” that make up the genes that go into the singscore algorithm to derive the SLE active clinical disease score

Genes (231): PBDC1, TNK2, ZNF334, APCDD1, RSPH1, CDV3, ZBTB44, RPS21, PFDN5, RTL8B, NOMO2, SRP14, RPL21, RPL10A, ECI2, RGS16, PHKG2, FBXW9, DNM3, MBD3, PRPS2, GPN3, RNASEH2C, MTREX, GNB1, RPS20, PPP3CB, GSPT1, CIPC, BRCA2, NCAPG2, RWDD1, GZF1, HSP90AA1, SMG9, IFT80, TOMM7, RPS4X, GALNT1, PPP2CB, SLC35G1, DAZAP1, COG5, CDK2AP1, ACSL4, MRPS10, ZNF273, IGFBP2, USF2, CALU, PPP2R5E, GGTA1, GPANK1, HMGN3, SRD5A1, ADH5, NR4A3, RWDD2B, RPL13, PRSS27, CEACAM21, NDUFB7, RAB6B, RPL6, FKBP1A, ANKRD40, ANAPC5, ARMC3, CALD1, RPL29, MRPL34, MEST, TTC7B, GNA12, RPSA, FIS1, ZNF257, SETD9, ACTR1B, EEF1B2, CALM1, RNF44, UBE2G2, HSPH1, PRKCI, PFDN1, CDYL, ZNF717, TAS2R14, TMEM147, PAOX, PSMC5, COX6C, ADO, MPRIP, RPH3AL, INIP, LRRC58, NDUFC2, RPLP1, ZFP28, ATP6V1E2, ZNF528, CETN2, ENOPH1, RPL23, RMDN1, RAP2A, YBX1, COX8A, MTHFS, DAAM1, SVBP, KCND3, ZNF277, MORC1, C18orf32, KPNA2, ATP5IF1, DYNC1H1, BTBD6, SNX12, CNOT7, MGAT4B, EIF3G, GALR1, RNF217, FAM177A1, OSTF1, TMEM158, CATSPER1, LAPTM5, TNPO2, ANKRD11, EIF4G3, LIMK1, EML6, MRPS7, SCRN1, TCEAL4, RBFA, TRIM40, NPL, ALKAL2, CTCF, PPM1N, MRS2, COPS9, RNPEPL1, RFLNB, LRRC40, NIPSNAP3B, SUMO3, TM7SF3, DEPDC1, CHMP4B, GCH1, RPS12, MRFAP1, SSC4D, WSB2, TMEM9B, NSD3, HNRNPAB, SNAPC5, DDX6, TMEM126B, SCFD2, PREPL, TMEM134, PIPOX, ALG10, MSRB3, SLC24A3, YWHAG, ATXN10, ETFB, MASP1, MOCS2, SNRNP27, CLDN15, MT-ATP6, SMIM7, USP31, RPS14, PABIR2, FN3KRP, FAM120A, RPL13A, KLHDC10, TERF1, VWA8, UBE2Q1, RORA, SCAF8, EPRS1, RBPMS2, RABL6, SNX5, HPN, UBE2M, AIF1, DENND6B, RPL10, BANK1, VMA22, DIS3, UST, MDP1, BID, RPS5, CYCS, HMGN5, HCST, BPNT2, TESK1, MLH3, NENF, TRIR, PDZK1IP1, CHMP3, DMAC2, PPFIA4, NUP62, CYP19A1, ST13, PRKG1, STXBP5, DPH6, TBC1D31, KIAA2013
Column: 12967_2023_4059_MOESM6_ESM.xlsx-sle_active_clinical_GOIdown-AC004053_1

Genes (807): ANKRD11, RSRC2, VCPIP1, EPAS1, STARD4, NDUFAF8, GLO1, H4C8, POGK, DHX15, GLTP, TNFAIP3, PPP2R2D, NT5C2, CEP95, LACTB2, PARD6G, ATP6V1E1, CTNNBIP1, RABL6, ACO2, FOXN2, JKAMP, BRCA2, FRG1, RALGDS, R3HCC1L, NOL4L, DPH6, SMC5, FBXO30, UQCC1, TATDN3, NMI, HNRNPK, SMG9, UBAC1, SERPINB6, PTK7, FAU, EIF1B, COX6C, TPRG1L, PHF20L1, ZBTB35, EVI2A, STAT5A, ARHGAP29, MARCHF7, JPT2, DUSP28, STRADA, LRP12, MRPS7, FAM107A, NDUFB10, OSER1, FNBP1, EML3, ANXA7, KCTD2, ZGLP1, FDFT1, SH3PXD2A, MBIP, FAM229A, PIP4P2, RTL8C, MTHFS, CDK17, ATF7IP, HADH, H4C5, RMDN3, TM7SF2, PDXDC1, HMGB2, GPSM3, RNF145, MRPL2, UNC50, CCDC66, HLA-B, PPP1R16A, FHIP2A, APC, H2BC15, DCTN4, PTPN2, RPS11, STON2, TNK2, SURF1, SCAMP3, ELF1, RCHY1, LMBRD1, MORC3, UCK1, BID, FRS2, ANTXR2, SUMF1, RAB32, ATP5F1B, NDUFA11, SLC39A8, WWC1, PRDX6, STXBP3, ZC4H2, ZNF207, ERFE, EFL1, ASF1A, ATOSA, SFR1, MGME1, ZC3H12C, KMT5A, SELENOH, ADCY6, PHTF2, SSC4D, GIPC3, RAB1A, RPL3, SLC15A2, MMP24OS, H4C14, UBR1, ZNF32, SRPK1, SERPING1, PRIMPOL, TNPO1, NOAZFP, TUSC2, PAK2, AIF1, TNFAIP8, PPIG, CASP4, ZNF701, RCBTB1, MAPK8, SUPT20H, CEP83, HMGCL, BRD3OS, PDZK1IP1, CSE1L, DMTF1, PPIE, RPLP2, NF1, CAPNS1, TP53INP2, TCEAL1, LUC7L3, HYCC2, APCDD1, XRCC1, SMARCAD1, MARF1, ST8SIA4, FBXW7, TPP2, DCLRE1A, CLEC2L, MPST, H3C10, KLHDC2, WSB1, WDR33, ZNF100, CEBPZOS, HTRA2, CDK10, CCL3L1, MRPL50, CDC16, RBM7, CNOT4, CKS2, DDB1, SUB1, ITPR1, CLASP1, H4C3, DGKA, RABGGTB, RAP1A, APOO, RAB14, HSPBAP1, NACA, RNF168, VPS8, MTERF4, SPATA1, C3orf38, SKA3, FEM1C, TBK1, OTULIN, NCK1, RNF123, WBP4, COX17, TMEM60, KPNA1, PNP, FBXW9, ABCD3, GTF2B, MYOM1, OXTR, ATP2C1, LARP4, TERF2IP, AP3S2, GAB1, RAMAC, USO1, RPS4X, ACBD4, FLAD1, CDC37L1, AGTPBP1, TIGD1, BORCS8, RC3H1, KCND3, SCGB1C1, PCM1, TAFA2, TAS2R14, GABPA, MTERF3, CREBRF, SNX2, AKIRIN2, TRIM13, MTCL1, ARRDC3, LTA, SV2C, EMC10, PCSK1N, ZNF141, CD200R1, USP15, CCNL1, ANAPC11, RAMP1, RNF19A, GATAD1, CCNH, ZMIZ2, HAGH, MACO1, MAT2B, FBXL4, GET1, JADE2, NIFK, TRIM28, DEPDC1, CLEC12A, CELF2, PEX7, MED31, UTP18, VSIG2, TENT5C, NDUFB4, COQ2, FAM76B, MRPL49, EAPP, WDR45, CDKN2AIP, HNRNPUL1, CDK12, ILF3, IGFBP2, CLPTM1, BBX, PHC3, RCOR3, CLDN15, ING2, KIF3C, ZNF143, TPD52L2, PIGT, FBXO8, NELFB, SAYSD1, CREB1, MAP3K8, TRMT1L, MYCT1, TOR1B, COX7A2L, RNASEH1, COX8A, CLDND1, YIPF4, TMEM107, SLC30A7, CASP3, CIAO2B, UPF1, ZBTB1, EIF3G, RNF139, SEC24D, AHR, HNRNPLL, CSNK2B, CRYM, IWS1, TRAPPC3, RAB3IP, CHADL, ZNF563, RRM1, EDF1, BLZF1, PURA, PEX26, FOXJ3, PKD2, CCDC57, DHX9, CLK1, UGT2B28, ING3, SPTLC2, MAP1LC3A, TSLIG2, GABARAPL1, FILIP1L, TXNL4A, SPATA33, HNRNPH3, ZFYVE27, PPP3CB, CBY1, KIAA1549, NDUFB7, CEACAM21, SRD5A1, FKBP1A, GNAZ, PPM1N, CPNE8, CR1L, COMMD9, UBE2G2, FGFR1OP2, KLHDC3, RMP64, OSGEP, RPS19BP1, PBXIP1, DEAF1, TMEM59, CEL, KLHDC10, TXNL1, MEF2A, ERLIN2, POC5, KLHL24, PYGO2, ENSA, ARK2N, RELA, PLXNB2, MYL6B, ELF2, LPL, MEA1, PRKACA, SIAH1, USP31, LSG1, ZMYM5, SDR39U1, TTPAL, TFG, TRA2A, SLC39A4, ZUP1, SREK1, SAR1B, FNBP1L, BAG2, JUP, BACE1, FABP5, CTDNEP1, ANAPC15, ACOT8, NLGN1, SLC36A4, PRUNE2, GK, KIAA1586, RPLP1, RNFT1, RAE1, NR4A3, ALKAL2, ADI1, CMTR2, CDIPT, NUDT4, CHORDC1, TMA7, ADAMTS6, SPRYD7, ACIN1, MGMT, FASTKD5, CBX5, FMO2, PIAS1, STIL, TMEM204, COPS9, ACTR1B, MRTFB, TDRKH, MAPDA, RNF44, ZNF678, PARVB, ABI1, WBP1, PHB2, DDRGK1, MFSD8, C1orf122, ACLY, ATP6V1F, PSMA3, PLAA, CBLL1, SYPL1, NFIB, H2AC11, TTC7B, C3orf52, CRBN, PTK2, EOLA2, PPHLN1, CD40LG, TBCC, PSMD6, ZNF627, MPRIP, FBXL3, IFNGR1, MSL2, H2AC18, ALAD, RREB1, TRAF6, ZBED5, RIPOR2, GLYR1, RIC8B, MACROH2A1, H2AZ1, TESK1, TPI1, TESPA1, TIMMDC1, SMG1, RGS16, ZNF175, RFLNB, ZBTB11, CARHSP1, PTBP2, THNSL1, MAP1B, CCDC69, KCNT2, UXT, NFAT5, SPRTN, NUP62CL, BTG3, RPS27L, KIF22, BCL10, MDP1, TM7SF3, SEPTIN11, PDCD4, LRRC8B, PGP, NDUFAF6, PRPF39, SUSD3, CYP20A1, RTF2, GAPDH, NUDC, DGKE, DOCK7, MPZL3, LSM4, EEF2, AKR1E2, GSTP1, BMPR2, DCUN1D4, KITLG, H4C16, SLC35D4, RRAS, CYCS, EML6, RAB34, TUBB, IRX3, AKT2, PELO, ZNF567, EZH2, C22orf39, SETD3, PRKRA, CTBP1, PMVK, VPS13B, DCTN3, SETD2, MYOM2, MKLN1, DERA, SVIL, C12orf76, SEC23B, RPL10, NSUN3, BACH1, ZDHHC7, PDPK1, FKBP14, SLC2A8, MRRF, SLC18A3, DNM1, UHRF2, CHAMP1, DDA1, GMPS, DENND6B, POMP, TUT7, DPY19L4, PDCD10, SENP1, MLF1, NDN, DDOST, TAF7, TXNL4B, RBFA, EIF4E, JAK2, YBX1, BCL7C, SERAC1, H2BC21, CLPTM1L, UBA5, GSTK1, PPP2CA, BCCIP, ATRAID, COX7B, ZNF280D, EIF1, RAB4A, PRPF3, DCAF5, TMEM165, LRRC8C, TTC21B, VGLL4, TRIR, JAM3, SPARCL1, GIPC1, MIA2, JOSD2, RTRAF, ETHE1, KDM3A, LZTR1, ZKSCAN5, COL24A1, UBE2M, PLCL2, CENPU, DUSP3, RSPH1, WDR47, SKI, ANKMY2, FUZ, MAPKAP1, CGRRF1, TDP2, UBN1, ATAD5, TMEM242, TRIM23, C9orf72, PPP5C, KIZ, GLA, EMSY, ERCC3, TANK, IQUB, MED7, TMEM183A, UBE2D3, GPR88, FHIT, FAM32A, FANCA, CTDSPL, SMARCA4, CNNM2, SUCNR1, CHCHD2, CEP44, H2BC9, PFDN5, PXDC1, BCORL1, NDUFS4, YDJC, TST, TMEM38B, SP3, GOLGA2, ZNF517, TCF19, ANKRD49, COPS6, PRDX5, PLCD3, MAGOH, GALNT7, TTLL7, UBE2Q1, OCIAD2, SMC3, EED, HNRNPAB, C9orf78, ZNF428, BBS12, TCEANC, BRF1, HBP1, EIF4G3, PDK2, RAB5A, SLC38A6, PTTG1, MRPS14, SEPTIN4, STEAP1B, GPANK1, TMEM203, TWSG1, CD47, PSMC5, HINT1, WNK1, EVA1C, DNAJB2, GTF3C1, C5orf15, NFE2L2, DCK, HUS1, PIPOX, TOPORS, RSRC1, ENY2, DENND4A, CUEDC2, NENF, RPL29, ZNF350, UBR2, LAMTOR2, SRSF5, RHOBTB3, GET3, ZFP36L1, ZFAND5, MARCHF5, ARL4A, LGALS8, CMC2, GANAB, GPR183, AP1S1, UBA3, SNRPD3, OTUB1, EIF4G1, COPS3, TM4SF1, CDR2L, SPRY1, EIF4EBP1, FIS1, SWSAP1, DNAJC1, ALKBH5, NUDT22, FRY, NEDD8, KBTBD3, TEX10, SF3B2, TSC22D1, PGM3, ARL16, PIP5K1B, CD9, PABIR1, EIF3F, RYR2, NDUFB8, SOCS2, PCBP1, LINS1, ADO, PPP1R14C, ARF4, ERP44, NT5DC1, INAFM2, PLEKHF2, DMWD, CS, CLDN5, ZNF677, STUB1, NPAT, LRP8, DNAJC5, PAFAH1B1, TBPL1, MZT2B, YAF2, ORC5, RAB3D, EI24, FBXL15, YTHDF2, ZNF451, EIF5, CIAO2A, NDUFS7, TMEM158, BANF1, HDIP1, TOE1, PIK3R1, PCP2, RALBP1, PNRC2, MITD1, RTL8B, MRPL34, COPB1, CHRNA2, TMEM160, GNA12, RABGEF1, MTF2, SRSF3, ZC3H14, RNF138, HTATIP2, GSDMA, PSMB2, FN3KRP, HHEX
Column: 12967_2023_4059_MOESM4_ESM.csv--corrgenes
Caption: criteria and were selected for our confirmatory machine learning analysis (Fig. 2F; Additional file **4**)  Additional file 4: Table S3. The genes selected for machine learning for the prediction between SLE and control that filled the criteria of (1) Differentially expressed between SLE and control, (2) correlated with the SLEDAI values of patients, and (3) part of the greenyellow or tan module

Genes (36): RBM17, KAT7, USP39, FAM120B, SPATS2L, HJURP, ATXN7, NFX1, FBXO7, KANSL2, GBP4, P2RY1, SPOP, SEC14L1, IK, LRRC75A, MBNL3, MCM6, CASP6, TRIM27, TCF4, RBM22, NISCH, PSMD11, MED26, FBXL20, EP300, RMC1, SLC7A11, BLTP3A, GPR107, CALD1, HEXIM1, M6PR, ZBTB49, FAM124B
Column: 12967_2023_4059_MOESM4_ESM.csv--modulegenes

Genes (265): TRAK2, RBM39, SETD9, METTL23, NUDT19, GABPB1, LAMA2, BAD, TOX, SAXO4, NET1, PPIL3, UBXN7, PIN1, APPBP2, WTAP, RAB11A, C5orf22, DDX5, DUSP11, APH1A, SNRNP27, VAMP3, RHOC, GADD45B, ZBTB17, HNRNPDL, RNF24, ST6GAL1, CYTH2, H4C12, PRELID2, EIF3M, PSMC6, APOBEC3C, PPP1R12A, VPS4A, GNPTG, IFI44L, ADH5, POLR2E, IFIT3, B4GALT7, NME7, GOLGA7, WDR43, TIA1, TRIM24, RNF216, PDIA3, RWDD1, HMG20B, GABARAP, RPS12, TADA1, GUK1, RESF1, PFDN2, SCCPDH, ERG, MAFG, PANK4, TMEM154, S100A10, TMEM86A, ELOF1, CDKN1B, RAP1GDS1, AP1M1, SFT2D1, SLC20A1, MT1X, EIF5A, ARL8B, BABAM1, GDI1, RPN2, WIPF1, TRAPPC2B, IFI16, NGLY1, VWA8, MIF4GD, FBRSL1, TMEM141, NFYB, RNF141, ZNHIT1, CD55, WSB2, RNF130, RSRP1, RBM33, DPP7, CYFIP2, ZNF846, ZNF468, TBCB, NUDCD3, DENND4C, RPAP3, H2BC13, ZC3H7A, EID1, RAB5B, RAB5C, IMP3, IFT81, PRAF2, KPNA3, LYSMD3, MKNK1, CISD2, HEMGN, STYX, MITF, STK16, GNB5, SNW1, CSPP1, RAB9A, KDM6A, GOLGA3, NFKBIZ, GATAD2A, FKBP1C, DPM1, ATP1B3, ERGIC1, KXD1, TRAF7, NDUFA10, H2BC11, MRS2, COX5B, NRDC, REPS2, PPP1R7, GRIPAP1, KEL, DNAH2, NF2, PHF3, SRSF7, COMMD5, PPP1R12C, CCT8, PGAM1, FN3K, PI4KB, WBP2, ETFB, DLG4, KCTD18, UBXN4, CARS1, UBE2K, PSMC3, CNST, NECAP2, NDUFA6, CNOT2, HADHB, NKIRAS2, CHMP1A, VEZF1, ACER3, CD58, ACTN4, TRIP4, TRMT10C, EAF2, AURKA, BROX, IFI27L1, PFDN1, CLTB, SPAST, VMA21, ZBTB2, ZNF641, CISH, H2AC17, RFESD, EEF1B2, GPX1, MRPL28, IFT25, CDC37, FARS2, CLK4, VDAC3, TXNIP, TIPARP, LIMK1, TADA2A, ZNF850, CCDC9B, ACTR3, RHAG, VAPA, DOK1, ZFAND6, FBRS, IFIT2, HSP90AA1, RBX1, SNTB1, PDAP1, THBS1, MRPL44, TPM3, WASF3, TMEM248, SERTAD3, TMEM68, RPL36AL, CASP9, GPBP1, EFCAB14, PALM2AKAP2, ARHGDIA, DLK1, DLD, AP1G1, HELQ, RASGEF1B, TM6SF1, ZNF688, VDAC1, DIPK2A, GSK3B, CPA6, OR2B6, PIGB, DNAJC19, EIF3K, CCDC28B, MRPS18C, KLF10, SRSF11, CRACD, ITGB5, CTBS, XRCC5, SSH2, YPEL5, RNF5, FOXO3B, TNPO2, IFI27L2, SERINC3, SPSB4, KCNRG, DOK6, TMEM134, TMED9, IFRD1, CDKN2D, H3C12, ZNF254, BCKDK, CBFB, ACTR10, PSMG2
Column: 12967_2023_4059_MOESM4_ESM.csv--deseqgenes_corrgenes

Genes (47): PATL2, LGALS3BP, ANKZF1, EIF2AK2, MYLIP, ZNFX1, NDEL1, RBM5, PARP14, UBE2L6, ZBTB16, PARP12, STAT1, LAP3, RGS3, DEPP1, ZNF496, PQBP1, IFI6, KLF6, BRD2, RNF113A, XAF1, ADAR, RBCK1, TXNDC11, TRIM69, EWSR1, LCP2, PARP9, GEMIN8, EPSTI1, PSMB9, PSPC1, CSF1, NLRC5, CMTR1, DDIT3, CLK3, USP18, IFI27, H4C4, SDE2, IFIT1, DIP2A, OPTN, IFITM3
Column: 12967_2023_4059_MOESM4_ESM.csv--deseqgenes_modulegenes

Genes (30): IMMT, AIFM1, H1-6, H2AC13, KIAA1191, MAPK14, CPOX, PPM1D, ANKH, MRFAP1, SUMO3, CALHM5, SRSF4, ACVR1B, IRF2, IFI44, UIMC1, NASP, ABHD3, GIT2, DAB2, PDIA5, ZNF778, H2AC8, TMEM131L, BRPF3, ZBTB43, ELOVL1, SNX9, ATP6V1G1
Column: 12967_2023_4059_MOESM4_ESM.csv--corrgenes_modulegenes

Genes (27): RIPOR3, DDX60, HFE, H2BC17, H4C11, LSM12, H2BC18, CCRL2, IFIT5, PSMA6, KLHL20, SP100, RSAD2, CMPK2, PPM1K, CLEC11A, ATF3, GADD45G, PLSCR1, HERC6, BUD31, DTX3L, HDAC1, INPP5B, H2AC25, IP6K2, FIP1L1
Column: 12967_2023_4059_MOESM4_ESM.csv--deseqgenes_corrgenes_modulegenes

Paper: PMC10082503
